Paper: PMC2754421
Source: Rummagene, which extracts columns of genes from supplementary tables. Genes are given as human symbols even where the study used another organism, and not in the table's order.

Column: 1423-0127-16-88.nxml--Gene
Caption: (Invitrogen) as per the manufacturer's instructions. Polymerase Chain Reaction (PCR) was carried out using **1**  List of genes and RT-PCR primers usedOct 4NanogGAPDHβIIITubulinGATA4BrachuryBMP2GATA2HAND1BMP4βhCGGCM1IGF2FGFR1
Genes (9): GAPDH, FGFR1, GATA4, BMP2, HAND1, GCM1, IGF2, GATA2, BMP4
